Paper: PMC9993638
Gene lists read by software from the paper's tables and supplementary files (Rummagene). Names were converted to human gene symbols, whatever the organism studied; row order is not kept.

Column: 12967_2023_Article_3923.nxml--Gene
Caption: psoriasis, the upstream transcription factors (TFs) of genes were firstly predicted using TRRUST analysis: YBX**1**  The details of hub genesPPIFSOD2GYS1AHCYPGD
Genes (5): AHCY, GYS1, PGD, PPIF, SOD2
